Paper: PMC9582843
Gene lists read by software from the paper's tables and supplementary files (Rummagene). Names were converted to human gene symbols, whatever the organism studied; row order is not kept.

Column: DataSheet_1.docx-0-Gene
Caption: (FEV1), and other clinical characteristics of patients with LAC in the cBioPortal database ( **Figure S1**)  Click here for additional data file
Genes (804): ABCA1, ABCA6, ABCB1, ABI3, ABI3BP, ACAP1, ADA2, ADAM19, ADAMDEC1, ADAP2, ADGRG5, AGAP2, AIF1, AIM2, AKAP5, AKAP7, AKNA, ALDOA, ALPK1, AMPD1, AMPD3, ANGPTL1, ANK2, ANKRD44, AOAH, AP1S2, APBB1IP, APLF, APOBEC3D, APOBEC3G, APOBEC3H, APOL3, APOL4, APOL6, ARAP2, ARHGAP15, ARHGAP18, ARHGAP25, ARHGAP30, ARHGAP9, ARHGEF3, ARHGEF6, ARL14EP, ASB2, ATG7, ATM, ATP6V1B2, ATP8B4, B2M, B4GALT2, BAG6, BANK1, BCL11B, BCL2, BCL2A1, BHLHE22, BHLHE41, BIN2, BIRC3, BLK, BLNK, BMP2K, BTK, BTLA, BTN2A2, BTN3A1, BTN3A2, BTN3A3, C11orf21, C16orf54, C1S, C1orf162, C1orf54, C21orf91, C3AR1, C3orf38, C7, C9orf72, CALCRL, CALHM6, CARD16, CARD8, CASP1, CASS4, CCDC102B, CCDC152, CCDC200, CCDC50, CCL19, CCL4, CCL4L2, CCL5, CCND2, CCR1, CCR2, CCR4, CCR5, CCR7, CCR8, CD101, CD163, CD180, CD19, CD1D, CD2, CD200, CD200R1, CD209, CD22, CD244, CD247, CD27, CD274, CD28, CD300LF, CD33, CD37, CD38, CD3D, CD3E, CD3G, CD4, CD40, CD40LG, CD48, CD5, CD52, CD53, CD6, CD69, CD72, CD79A, CD79B, CD80, CD83, CD84, CD86, CD8A, CD8B, CD96, CDC14A, CDC42SE2, CDK17, CEACAM21, CENPC, CEP120, CEP128, CEP85L, CEPT1, CERKL, CFLAR, CGGBP1, CHIC1, CHRDL1, CIITA, CLEC10A, CLEC12A, CLEC1A, CLEC2B, CLEC2D, CLEC4A, CLEC4E, CLEC7A, CLUH, CMKLR1, CNOT6L, CNRIP1, COASY, COL6A5, COL6A6, CORO1A, CPED1, CPNE5, CPVL, CR1, CRBN, CREBL2, CREBRF, CRLF3, CRTAM, CSF1R, CSF2RA, CSF2RB, CSGALNACT2, CST7, CTLA4, CTSO, CTSS, CTSW, CXCL10, CXCL11, CXCL12, CXCL13, CXCL9, CXCR3, CXCR4, CXCR6, CYB5R4, CYBB, CYLD, CYP1B1, CYP7B1, CYRIA, CYSLTR1, CYTH4, CYTIP, DAPP1, DCP2, DDHD1, DDX60, DENND2D, DENND4A, DHCR7, DMXL1, DMXL2, DNAJB14, DNAJC24, DNAJC5B, DOCK10, DOCK11, DOCK2, DOCK4, DOCK8, DOK2, DPEP2, DPYD, DTHD1, DUSP2, DVL1, EAF2, EBI3, EIF4E3, ENTPD1, EOMES, EPB41L2, EPS15, EPSTI1, ERAP1, ETS1, EVI2A, EVI2B, EVL, F13A1, FAM13B, FAM78A, FAS, FASLG, FCER1G, FCER2, FCGR1A, FCGR2A, FCGR2B, FCGR3A, FCHSD2, FCMR, FCRL1, FCRL2, FCRL3, FCRL5, FCRL6, FCRLA, FDCSP, FERMT3, FGD2, FGD3, FGFR1OP2, FGL2, FGR, FLI1, FLT3LG, FMNL3, FMO2, FNBP1, FOXN2, FOXP3, FPR3, FYB1, FYN, GAB3, GAPT, GAS7, GBP1, GBP2, GBP4, GBP5, GCSAM, GFI1, GIMAP1, GIMAP2, GIMAP4, GIMAP6, GIMAP7, GIMAP8, GIT2, GLIPR1, GLIPR2, GM2A, GMFG, GNA13, GNB4, GNG2, GNGT2, GP1BA, GPR132, GPR141, GPR15, GPR155, GPR171, GPR174, GPR18, GPR183, GPR34, GPR65, GPR82, GPRIN3, GRAP2, GSAP, GYPC, GZMA, GZMB, GZMH, GZMK, GZMM, HACD4, HAPLN3, HAVCR2, HCFC2, HCK, HCLS1, HCST, HECA, HELB, HELQ, HERPUD1, HGF, HIVEP3, HLA-B, HLA-DMB, HLA-DOA, HLA-DOB, HLA-DPA1, HLA-DPB1, HLA-DQA1, HLA-DRA, HLA-E, HLA-F, HPS5, HS3ST3B1, HSD11B1, HTRA4, HVCN1, ICAM3, ICOS, IDO1, IFFO1, IFIH1, IFNAR2, IFNG, IGFLR1, IGSF6, IKZF1, IKZF3, IL10, IL10RA, IL12RB1, IL15, IL15RA, IL16, IL18BP, IL18R1, IL18RAP, IL21R, IL24, IL2RA, IL2RB, IL2RG, IL33, IL7, IL7R, INPP5D, INTS6L, IQGAP2, IRAG2, IRAK4, IRF1, IRF2, IRF4, IRF8, ITGA4, ITGAE, ITGAL, ITGAX, ITGB7, ITK, ITM2A, ITPR2, ITPRIPL1, JAK2, JAK3, JAML, JAZF1, JCHAIN, JUP, KAT2B, KBTBD8, KCNA3, KCNAB2, KCNN3, KCTD12, KLF12, KLHL6, KLRB1, KLRG1, KMO, KPNA5, LACC1, LACTB, LAG3, LAIR1, LAMA2, LAP3, LAPTM5, LAT2, LAX1, LCK, LCP1, LCP2, LDLRAD4, LEF1, LGALS2, LHFPL2, LILRA4, LILRB1, LILRB2, LILRB4, LIMS1, LINS1, LIPA, LNPEP, LPAR6, LPXN, LRRC8C, LRRK1, LRRN3, LSAMP, LST1, LTA, LTB, LXN, LY75, LY86, LY9, LYRM7, LYSMD2, LYST, LYZ, MAF, MAFB, MALT1, MAN1A1, MANEA, MAP3K1, MAP4K1, MAT2B, MBNL1, MBNL3, MCAT, MCOLN2, MCUB, MEF2C, MEI1, MFNG, MFSD1, MGAT4A, MIER1, MIF, MILR1, MMP25, MNDA, MOB1A, MORC3, MOXD1, MPEG1, MPP1, MS4A1, MS4A4A, MS4A6A, MS4A7, MSL3, MSR1, MYCBP2, MYO1F, MYO5A, N4BP2L1, NAAA, NABP1, NCF1, NCF4, NCKAP1L, NCR3, NELL2, NFAM1, NFATC2, NFKBIL1, NIN, NKG7, NLRC3, NLRC4, NLRC5, NLRP3, NPAT, NPL, NR2F6, NUGGC, NXPE3, OGFRL1, OR2I1, OSBPL8, OSTM1, OXNAD1, P2RX1, P2RX5, P2RX7, P2RY10, P2RY12, P2RY13, P2RY14, P2RY8, PAG1, PAPLN, PARP11, PARP14, PARP15, PARP8, PARP9, PARVG, PATL2, PAX5, PCNX1, PDCD1, PDCD1LG2, PDE4B, PDE5A, PDE7A, PHF11, PIEZO2, PIK3AP1, PIK3CD, PIK3CG, PIK3IP1, PIK3R1, PIK3R5, PIK3R6, PIM2, PIP4K2A, PLA2G2D, PLA2G4C, PLA2G7, PLCG2, PLCL1, PLCL2, PLEK, PLEKHA2, PLEKHO1, PLEKHO2, PLXDC2, PLXNC1, PNOC, PNRC1, POLK, POU2AF1, POU2F2, PPM1K, PPP1R16B, PPP3CC, PRDM1, PREX1, PRF1, PRKCB, PRKCH, PRKCQ, PRKD3, PSMB9, PSTPIP1, PSTPIP2, PTAFR, PTGDS, PTGER4, PTK2B, PTPN22, PTPN7, PTPRC, PTPRO, PXK, PYHIN1, QKI, RAB30, RAB33A, RAB39B, RAB8B, RAC2, RAP1A, RAPGEF6, RASA2, RASAL3, RASGEF1B, RASGRP1, RASGRP2, RASGRP3, RASSF2, RASSF4, RASSF5, RBP5, RCBTB2, RCSD1, RESF1, RGS1, RGS18, RHOH, RIC1, RIPOR2, RNASE6, RNF125, RORA, RTN1, RUBCNL, RUNX3, S1PR1, SAMD9, SAMD9L, SAMHD1, SAMSN1, SASH3, SCIMP, SELL, SELP, SELPLG, SEMA4D, SENP7, SEPTIN1, SEPTIN6, SERPINB9, SESN1, SETDB2, SETX, SFMBT2, SGTB, SH2B3, SH2D1A, SH2D2A, SH3BGRL, SIGLEC10, SIGLEC14, SIGLEC8, SIRPB2, SIRPG, SIT1, SKAP1, SLA, SLA2, SLAMF1, SLAMF6, SLAMF7, SLAMF8, SLC1A3, SLC25A46, SLC31A2, SLC39A7, SLC4A7, SLC7A7, SLC8A1, SLC9A9, SLCO2B1, SLFN12L, SMAP2, SNAI3, SNRK, SNX10, SNX20, SOD2, SP100, SP110, SP140, SPCS3, SPIB, SPN, SPOCK2, SRGN, SSPN, ST8SIA4, STAMBPL1, STAP1, STAT1, STAT4, STAT5A, STK10, STK17B, STK4, STX11, STX7, SUSD3, SYK, SYNE3, SYNPO2, TAGAP, TAP1, TAP2, TASL, TBC1D10C, TBC1D4, TBX21, TCAF2, TCF4, TCF7, TCL1A, TDO2, TENT2, TENT5C, TESPA1, TFEC, THAP4, THEMIS, THEMIS2, TIFA, TIGIT, TIMD4, TIPE2, TLR1, TLR10, TLR4, TLR6, TLR7, TLR8, TM6SF1, TMC8, TMEM140, TMEM156, TMEM229B, TMEM273, TMOD2, TNFAIP3, TNFAIP8, TNFRSF13C, TNFRSF17, TNFRSF1B, TNFRSF9, TNFSF13B, TNFSF4, TNFSF8, TP53INP1, TPK1, TRAF1, TRAF3IP3, TRANK1, TRAT1, TRIM22, TRIM38, TRIM69, TRPV2, TSPAN32, TXK, UBASH3A, UBD, UBE2J1, UBE2L6, USP15, VAV1, VCAM1, VNN2, VPREB3, VPS13C, WARS1, WAS, WASHC4, WDFY1, WDFY4, WDR7, WIPF1, XAF1, XCL2, XRN1, ZAP70, ZBED2, ZBP1, ZBTB1, ZBTB25, ZC3H12D, ZEB1, ZEB2, ZFP36L2, ZNF101, ZNF136, ZNF205, ZNF25, ZNF267, ZNF366, ZNF430, ZNF438, ZNF441, ZNF671, ZNF683, ZNF699, ZNF708, ZNF791

Column: fonc-12-960866.nxml--Sites
Caption: with the expression levels of CD8A, CD8B, CD3D, and others ( Figure 10 and **Table 3**)  Correlation between TRAT1 expression and expression levels of immune cell markers in LACIFNGTNFGATA3STAT6STAT5AIL13BCL6IL21STAT3IL17AFOXP3CCR8STAT5BTGFB1PDCD1CTLA4LAG3HAVCR2GZMB
Genes (30): AGAP1, ANKRD34A, BMPER, CCDC141, COL28A1, CUL4A, CYP2B6, DLD, EFCAB5, FGF6, GALNT15, GCC2, HELZ2, KEAP1, LRRK1, MANEA, MAP2K7, MTBP, MYH15, NPHS1, NUDCD1, RIPOR3, SETX, SHCBP1L, TIAM1, VN1R4, XPC, ZBTB33, ZNF559-ZNF177, ZNF90

Column: fonc-12-960866.nxml--Sites_1
Genes (30): AHR, ARHGAP4, CARD8, CEACAM20, CHD7, COL6A2, CP, DIS3, ERC1, FMR1, FOXO4, KRT19, LAMA4, LCE2B, MEIS1, NNT, OR5H15, OR8D1, PC, PCDH20, PDE6A, SIX3, SLC36A4, SSTR1, SYT10, SYT16, TGFB2, UACA, WNT10B, ZNF181

Column: fonc-12-960866.nxml--Markers
Genes (19): CCL2, CD163, CD19, CD2, CD3D, CD3E, CD68, CD79A, CD86, CD8A, CD8B, CEACAM8, CSF1R, IL10, IRF5, MS4A4A, NOS2, PTGS2, VSIG4

Column: fonc-12-960866.nxml--Markers_1
Genes (19): CCR7, CD1C, HLA-DPA1, HLA-DPB1, HLA-DQB1, HLA-DRA, ITGAM, ITGAX, KIR2DL1, KIR2DL3, KIR2DL4, KIR2DS4, KIR3DL1, KIR3DL2, KIR3DL3, NRP1, STAT1, STAT4, TBX21

Column: fonc-12-960866.nxml--Markers_2
Genes (19): BCL6, CCR8, CTLA4, FOXP3, GATA3, GZMB, HAVCR2, IFNG, IL13, IL17A, IL21, LAG3, PDCD1, STAT3, STAT5A, STAT5B, STAT6, TGFB1, TNF
